Gene lists read by software from the paper's tables and supplementary files (Rummagene). Names were converted to human gene symbols, whatever the organism studied; row order is not kept.

Genes (5): IL4, IL10, IL6, GAPDH, ATAT1
Column: NRR-19-1072.nxml--Gene
Caption: **Table 1**  Primer sequences for quantitative reverse transcription-polymerase chain reactionIL-1βIL-6TNFαIL-4IL-10TGFβATAT1GAPDH

Paper: PMC10749593
